Paper: PMC7744012 (part 1 of 5)
Gene lists read by software from the paper's tables and supplementary files (Rummagene). Names were converted to human gene symbols, whatever the organism studied; row order is not kept.

Column: mmc10.xlsx-Table_9_6_eIF2_path_genes_IPA-Unnamed_3
Caption: activation of the T cell exhaustion pathway in the severe versus the moderate group (**Table S9**)  Table S9. Canonical Pathway List Comparing Severe and Moderate of Different Cell Types and Gene List and Network for eIF2 Pathway, Related to Figure 7
Genes (206): IGF1R, PIK3C2G, RPL14, EIF4A1, PPP1CA, RPL12, EIF3D, KRAS, RPS3A, MAPK1, EIF1, RPS11, PIK3R5, EIF4G2, RPL32, RPLP0, AKT1, PIK3CA, EIF3M, RPS5, ERAS, RPL13A, RPL41, RPL35, RPL23, PIK3CG, RALA, RPL22L1, EIF3I, EIF4A2, CDK11A, RPL4, PPP1CB, RPL10, PIK3CD, RPS25, RPS4Y2, RPS8, RPS23, RPL27A, RAP2B, RPL38, RPL17, NRAS, ATF4, TRIB3, MRAS, EIF4A3, AKT3, MAPK3, RPL35A, NOX4, GRB2, EIF2A, INS, RPL23A, PIK3C2A, AGO4, RRAS, RPS18, EIF3B, AKT2, RPL27, EIF4G1, RPL36, EIF1AY, RAP1A, XIAP, RPS20, RPL26L1, PIK3R2, EIF5, BCL2, SHC1, EIF3F, RPL31, EIF3G, RPS4Y1, RPS9, RPS27, RPL7A, EIF2AK2, RPL29, RPL28, RPL21, RPS2, RPLP2, RPL13, HSPA5, RPL37A, RPS27A, GSK3B, RPL36A, RPS17, RPL7, RPL15, EIF3L, RPL10A, RPL6, RPL39, RPS16, RPL26, RPL24, MAP2K2, EIF2S1, RAF1, RPS14, EIF2AK4, ACTC1, RPS26, RPS24, RPL3, RPS27L, ATF3, EIF1AX, EIF3E, RRAS2, RPL7L1, RPS7, PIK3R6, RPS28, RASD2, AGO3, ACTA1, PIK3C2B, RPL30, HNRNPA1, RPLP1, MAP2K1, RPS19, UBA52, AGO1, RPS29, RPL22, RPL18, RPL9, EIF2B2, RPSA, PIK3CB, RPL18A, PABPC1, PTBP1, EIF4E, EIF2B4, AGO2, ATF5, VEGFA, EIF2S3, RALB, RPS3, RPS21, EIF4G3, RPL34, MYC, EIF2B5, RAP2A, RPL19, EIF2AK3, PIK3R4, RPS6, NKX6-2, RPS10, SREBF1, HRAS, RPS15A, PIK3R3, SOS1, ACTA2, DDIT3, EIF3J, EIF3C, PIK3C3, FAU, RPS4X, EIF5B, SOS2, RPS15, PAIP1, RPS13, INSR, ACTG2, PIK3R1, EIF3A, RPL3L, EIF2B3, EIF2S2, RPL5, WARS1, RPL39L, PDK1, EIF3K, RPS12, RPL8, PPP1R15A, RAP1B, EIF2AK1, MYCN, RPL36AL, ACTB, PPP1CC, RASD1, CCND1, EIF3H, RPL37, RPL11, EIF2B1

Column: mmc6.xlsx-Table_5_1_Total_CD8_T_cells_DEG-Table_5_1_Differentially_expressed_genes_in_total_CD8_T_cells_between_patient_groups
Caption: We performed a similar evaluation of CD8 T lymphocytes (Figure 3 ; Figures S3D–S3G; **Table S5**)  Table S5. Differential Expression Gene List and Gene Ontology List Comparing Severe and Moderate and Severe and Recovering for CD8 T Cells, Related to Figure 3
Genes (724): RPS7, NDUFB1, H1-10, RPS26, NDUFA11, KMT2C, PIK3R1, ADAM10, SERF2, RAB6A, LAMTOR2, CD96, MCL1, STING1, NICOL1, IFI44L, EML4, SON, TMSB10, CALM2, DUSP2, RPL35A, OAS1, ATP5MF, FBXW5, C9orf78, STAT2, NUCB2, NMI, C1orf162, PARP8, CEMIP2, AURKAIP1, EMB, HSP90AB1, PLP2, ANP32E, RPL6, ATP5F1E, IFNGR1, DDX60L, PLCG2, TPI1, MT2A, TALDO1, GYPC, NDUFB9, SLC25A3, SERPINB6, HNRNPU, PPP2R5A, G3BP2, VPS13B, CYLD, BATF, ERO1A, STAG2, REL, SH3GLB1, UBA52, COX7A2, NDUFB2, MT-CYB, HACD4, PPP6R3, MX2, NFKBIA, MRPL41, ADI1, ARL4C, MX1, ROMO1, NEDD8, CYBA, CBLB, POLR2L, MT-ND5, AOAH, RPS5, RPL41, CEBPZ, FRYL, TSTD1, CCNI, LITAF, RPL10A, SP110, TIMP1, REEP5, BNIP2, LAPTM5, MGST3, SP100, GBP4, TM9SF3, HOPX, RNASET2, RNF187, ZDHHC20, NACA, FMR1, ZNF428, TMEM258, CDC42SE2, VPS4A, C16orf54, USP15, CACYBP, TKT, PLCL2, CTSC, C6orf62, BHLHE40, NSMCE4A, RPS3, TTC38, ATM, AGTRAP, TMED5, UBE2L6, CMPK2, RNASEH2C, SAR1A, SSR2, PDE4B, EEF1D, CARD16, STXBP3, FNBP1, SAMHD1, BRWD1, ATP5PD, RIGI, XRCC5, GZMB, IMMT, KLRB1, SEC61B, MT-ND4, LCK, AREG, PRPF38B, STAT1, VAMP5, DHRS7, KLRG1, MZT2A, DNAJC10, OGT, PHB2, CAMK4, DHX9, ZC3HAV1, RPS27A, RPS14, KRTCAP2, MT-ND4L, RPL34, ARLN, TXNIP, STIM2, EIF2AK2, RPL21, CDC14A, RBM38, TYMP, ICAM2, DDX3X, ZC3H12A, SHFL, LAMTOR4, UBQLN1, NHERF1, STAT4, NCK2, NXT1, CD8B, DYRK1A, CYTH1, IFIT3, H4C3, IL32, RPLP0, OAS2, RPL29, RPS3A, RAP1GDS1, ACTG1, PIBF1, SERPINB9, DDX24, PHF3, CCNDBP1, GBP1, TXNL4A, PSME1, IFNG, CEP350, ADRM1, N4BP1, BRI3, ARPC5L, RASSF1, SIVA1, FXYD5, PRELID1, IQGAP1, ATL3, PJA2, RPL10, RANBP2, CXCR4, IRF7, OSER1, ARPC4, SYNGR2, RPL36A, ANKRD12, RPL23A, PIK3IP1, LAMP1, TSPO, DOK2, CD69, SPCS1, GADD45B, MARK2, GABARAPL2, TNF, UBE2N, TIGIT, CCSER2, MYL6, CCDC92, PSMB3, TMEM120B, FBXL5, APOBEC3C, TMBIM1, TMEM14B, TBC1D10C, GMFG, GIMAP1, COX6C, LSP1, BCL2, HIF1A, SOD1, PAFAH1B1, PTPN6, CFDP1, GIMAP7, SERPINB1, NPAT, TPP2, DCXR, BLOC1S1, BIRC6, WIPF1, YPEL3, IER2, INPP4B, MSL3, PCGF5, RPS29, NDUFB11, CD164, KLF3, HLA-E, EIF1, MCOLN2, RUNX3, HINT1, SMDT1, BRK1, H1-3, PSME2, SAMD9L, RPL18A, YAF2, PTPN11, SH3BP5, HAPSTR1, SCAND1, TRAF3IP3, USF2, ICE1, SEMA4D, NCOA1, RBM39, DTX3L, PPM1K, NDUFA1, SLC2A3, PITHD1, NOP53, ATP8A1, RPSA, RHOA, ARF1, RPL37, NDUFC2, RPS15A, EIF2S3, AMD1, SECISBP2L, NUCLEOLIN, CD3G, NAP1L4, CCL3L1, APOBEC3G, PMAIP1, H2AZ1, GSTO1, EPC1, VAV3, IFI6, COX5A, MAPKAP1, PSMD7, BTG1, RSRC2, NOP58, METTL26, SAT1, IFI44, JUN, UCP2, YWHAZ, COX7B, B4GALT1, TRADD, SNRPB2, TGFB1, CCL4, SMC5, MT-CO2, ARHGAP15, NOSIP, UBE2D1, PYCARD, IFITM2, MT1E, NUFIP2, YWHAB, EEF1A1, GPSM3, ZCCHC2, PFN1, XRN2, RHOC, COTL1, CNOT6L, ARL6IP5, TNKS2, POLR1F, ATP6V0B, DOCK2, DDX21, RPS23, ELOB, LYST, UQCRQ, TMOD3, CD99, DDX3Y, PARP14, C22orf39, EEF1B2, UQCR11, ASCL2, CD81, CANX, RPS21, AP3B1, RASA2, SYF2, HSPD1, EIF1AY, MMP24OS, COX6A1, MATK, GAPDH, SIT1, RNASEK, PRR5, GNLY, FTL, IKZF3, NDUFA6, RPS27, FGFBP2, RPS4Y1, PSMB1, ACIN1, HSP90B1, RPS25, ACAP2, GNAS, JADE2, SELENOF, PPP2R2D, AHNAK, PDIA4, ISG20, NUB1, EPSTI1, RABAC1, DRAP1, IFI35, SETD2, GSTK1, TMBIM6, FAM133B, CDC50A, CTDSP1, XAF1, TMEM123, MORC3, PCIF1, PRPF8, ARPC3, PPDPF, CD5, CHMP4A, LUC7L3, LAP3, TUBB, PSMB10, FYN, SPIDR, IRF1, MT-ND1, SMG1, RIPOR2, DUT, ZNF217, APOL6, IL7R, THOC7, USP25, SEC62, ACTB, VSIR, EPS15, TMSB4X, ATP6V0E1, YBX1, CD6, DPH3, CGGBP1, LLGL2, HOOK3, GTF3A, EIF3F, LRRC75A, SNRPD2, UTRN, LCP1, S100A10, UFM1, SRI, TAGLN2, HIPK3, CEBPB, GNG5, DAD1, LRRFIP1, LY6E, SLC25A6, CLIC3, LEPROTL1, DIAPH1, TXN, YWHAQ, CD84, MOB4, ATP5PF, NDUFA13, PPP1R18, SLF2, HNRNPAB, CIRBP, KIF2A, PLEKHF1, CCNH, PNRC1, ANAPC11, IL10RA, TNFAIP8, CD74, TMPO, XRN1, TTC39C, S100A11, IFNAR1, MIA3, LARS1, HSH2D, EIF5B, DOCK10, CYP20A1, MDFIC, RAB5C, TUBGCP2, SSR4, LNPEP, SLC25A24, ARPC2, DGKA, S100A6, BZW1, RPL13, TCF7, ADAM17, CLTA, CD247, FKBP8, CD52, COX5B, PARP12, SSBP4, TMEM50A, TYROBP, SMCHD1, CHCHD10, USP24, CLEC2D, HP1BP3, SEC61G, SPCS3, NKG7, RPS19, ARAP2, STK17B, CTSS, CSK, AP2S1, ANXA5, VPS4B, HLA-DRB5, CAP1, SAMD9, PSMB6, ATP5MC1, SETX, RPS2, DNAJB1, PPP3CA, TM9SF2, NDUFB6, PRDX5, S100A4, UBE2B, ABHD17A, RPL26, RPS4X, ATF7IP, COXFA4, JUND, PPP1CB, ID2, GZMH, COX14, COPA, PDIA3, TMEM219, GSTP1, TRIM22, CORO1A, PHF10, ELF1, CUL2, SELENOT, SLC38A1, GPR65, RPL23, POLE4, PDIA6, BST2, CHMP5, UQCR10, RPL7A, GPRIN3, ARHGEF6, ITK, BCAP31, EZR, SYNE2, IFI16, BTG3, PLEK, RPL5, GZMA, PRDM1, MSN, SELL, CBX3, DUSP1, NIN, OASL, PTBP3, GCHFR, MT-ND2, ETS1, ZC3H7A, TRIP12, RNF125, FTH1, DDX5, TERF2IP, PSAP, TRAT1, SMAP2, CD55, SELENOK, CD46, PTPN7, ARID5B, KRT10, MAP4, CD300A, MIF, NUCKS1, RPL36AL, FYTTD1, HERC5, CWF19L2, PSMA5, VPS13C, H1-4, FKBP5, PSMB9, RPL38, DDT, EIF4G2, GPCPD1, HELB, JMJD6, MALT1, CCL5, RESF1, SSR3, ELK4, NDUFS5, LSM7, PTGER2, TCF25, ADAR, SPTAN1, NDUFA3, CRYBG1, H1-2, GZMK, PARP9, AGTPBP1, PABPC1, ETFB, PGLS, PDLIM2, PTPRC, MT-ND3, KLRC4, NSF, VTI1A, LTB, ETNK1, UPF2, GRB2, OGA, TULP4, SKAP1, C12orf57, RBM3, EIF5A, RPL37A, TESC, HNRNPF, MYSM1, OXNAD1, C12orf75, LBR, GLRX, PIM3, AKT3, MCUB, ITGA4, NRDC, IFITM1, DNTTIP2, UBALD2, WHAMM, PHF11, XPO1, SERP1, DENND10, SSBP3, TRIR, DDX60, MLLT3, CALCOCO2, ARCN1, RTF1, DYNLT1, STT3B, EFHD2, ISG15, ATOX1, RPL3, COX8A, NCOA3, NSG1, PLSCR1, ALG13, CNPY3, MICOS13, ANXA1, TBC1D1, CSGALNACT2, ABHD14B, RHOF, RPS18, IFIT1, B2M

Column: mmc6.xlsx-Table_5_1_Total_CD8_T_cells_DEG-Unnamed_5
Genes (917): NCOR2, MYO1F, ACTR3, CDC42SE1, ANKRD36B, NONO, PMAIP1, KPNA4, GSTK1, GOLGA3, TAF10, TXN, UBE2L6, TBL1XR1, PPP1R15A, RPL27A, ZFAND2A, CCL4, EIF3L, MED13L, HLA-E, BLOC1S1, ANKRD13A, ANXA5, RBIS, CCL3L1, GZMK, CD74, SRSF3, NSD1, ANAPC11, DNAJC15, NDUFB2, KAT6B, LSM3, ITM2B, PPP1R10, DPYD, HTT, SYTL1, CST7, RPL13A, SRP19, GAPDH, ATP8B2, PLEK, TIMM17B, RPS19, CHD4, SHFL, KHDRBS1, CASP1, ANKRD11, PRKCH, BLOC1S2, HERC2, NDUFV2, NDUFS6, WNK1, VAMP5, MGST3, CTSW, SUN2, COX17, TNRC6B, BIRC6, ACAP1, LONP2, HLA-B, CLDND1, MT1F, MT-CO1, HLA-DQA1, INTS6, PSMA5, RPL18A, COX14, TIPARP, IFITM1, EHMT1, XAF1, ZNF638, LYAR, NCOR1, ATP5F1E, EEF1A1, PSME1, RALGAPA1, SH3KBP1, ISCU, AHCTF1, AREG, SYNGR2, KDM2A, FNBP4, TAGLN2, ATP5MF, RPL17, ZFAND5, ARPC3, DOCK2, IER2, OASL, RPS14, SENP6, ALYREF, ECH1, ANAPC16, PRF1, SEC61B, DUSP1, BRD4, PYCARD, YWHAB, UTRN, NDUFA13, DAD1, ERC1, RNF7, POLE4, HAPSTR1, TMEM179B, HNRNPA2B1, H1-4, MCUB, SPCS1, PCSK7, ATP6V1G1, KCNAB2, YTHDC1, ATF7IP, SLC2A3, GOLGA8A, USP24, UBE2D2, GLS, SRRM2, PSMG2, VPS13C, DYRK1A, SRP9, TTC3, C12orf75, ZMYM2, DYNC1H1, VTI1B, S100A10, EIF6, NKTR, IL32, ZC3HAV1, SUMO2, SS18L2, RPS9, STK39, SSBP3, TXNL4A, NDUFB9, SERF2, CAP1, RNF168, RESF1, S100A11, MPRIP, IKZF1, SH2D2A, NDUFA6, PTEN, IGF2R, GNG5, LAMTOR2, SNRK, ARHGAP45, RBX1, PSMB6, IL16, HERC1, ELOB, OAS2, BOD1L1, SRI, RPS3, TGFBR2, CIAO2B, DGKD, MDH1, HEXIM1, C12orf57, NFATC3, CNST, AKAP13, TMEM14B, TRPM7, NAXE, MAPK1, ARLN, SNRNP200, AKAP17A, KLF2, ALOX5AP, GBP1, NUFIP2, HLA-DQB1, CD2, ATP6V0B, LAG3, HTATIP2, SDF2L1, TMPO, CCNI, LAMP1, ARID1B, STK10, CHCHD2, FBXO6, TPI1, ISG20, ZFP36L1, SNU13, SNRPD1, PRRC2B, ACIN1, B2M, TCF7, PPP4R3B, ATP5F1C, NDUFA11, TPR, TOMM5, TMEM59, FXYD5, CD48, PABPC1, PARP9, UBA52, AKNA, ISG15, ATP5MK, RBM8A, RASA3, ZC3H18, RASSF1, NSG1, FAM162A, RPRD2, RNF216, SIVA1, C9orf78, POMP, NUP153, NDUFB8, NDUFC1, DGKA, SMG6, RPL21, TNKS2, TMEM131L, IER5, BRI3, ITGB1BP1, IFITM2, ATOX1, GAK, HECTD4, RPS4X, CD3D, GMFG, SMARCA5, ADI1, PRRC2C, ZBTB38, CCND3, SLC39A10, GIMAP1, TRIM73, GZMB, A1BG, ATP1A1, FAU, PAG1, LGALS1, ATP2B4, DDX3X, NDUFB1, SAMD9L, DDX3Y, WDR26, ARID4B, SLC20A1, RPL37A, KAT6A, CHMP5, RHOA, SRSF7, GNAS, BCAP31, RSL24D1, DOCK8, UBE2L3, KLF13, MT-ND2, UFC1, CYBA, KANSL1, ATP5MJ, HSPE1, HLA-DRB5, SRP14, EP300, UBALD2, METTL26, GPATCH11, JAZF1, TMEM123, METTL5, JAK1, CEBPZ, MT-ND5, AP2S1, NICOL1, NEU1, AMD1, EEF1D, RBM25, CHD2, SNRNP70, NUMA1, STAT2, IST1, PPP1R15B, MT-ND4, GPR65, KMT2A, RPS10, PSMA7, ARL4C, HP1BP3, RSRP1, CISD3, VPS29, MON2, TOP2B, DNTTIP2, SCAND1, PBXIP1, MED15, SAR1A, NLRP1, NAA16, C1orf56, RBL2, SUGP2, MSN, RPLP0, TLN1, DCXR, RPS26, COX6A1, LAMTOR4, ERBIN, SH3BP5, EEF2, H2AZ2, ITGAL, RPL36A, ADD1, TRAPPC2L, MICOS10, LEF1, COTL1, ANKLE2, PSMB1, FLII, S100A4, LSM7, KRT10, STK38, VIM, RAB5IF, SP140L, UHRF2, MARK3, HIPK1, UPP1, MAPK1IP1L, ANKRD36, NHERF1, GTF2B, RPS29, CIB1, RPL4, TMEM258, MATK, EAPP, NCOA1, NDUFA12, ARFGEF1, CEMIP2, TNFRSF25, GOLGA4, ATAD2B, PGK1, ATM, IVNS1ABP, ATRX, COX6C, TBC1D10C, POLR2F, HERC5, SPEN, H2AZ1, VPS13A, ARHGEF1, DYNLL2, TMSB10, FOS, RPS18, PDE4B, SYNE1, RPS23, KLF6, RPL13, MT1X, LUC7L3, PSMB10, NCBP2AS2, MYCBP2, SP110, ST6GAL1, DDX60L, PET100, ARHGAP26, SETD2, FRYL, NDUFAB1, LEPROTL1, NENF, CYTIP, HLA-DPA1, NDUFA2, CAMTA1, RNF181, WWP1, MYH9, NDUFS5, AHNAK, EMP3, UBN1, SNRPC, TALDO1, TGFBR3, UBB, CLEC2B, EEA1, TRADD, CIRBP, TACC1, PTGDR, HLA-C, RPS3A, EPSTI1, PRR13, RPS5, NFKBIA, MT-CO3, TBCA, SF3B1, SLFN5, PIP4K2A, LAMTOR1, ATP5MC3, SYNRG, DDX5, PSME2, MRPL41, VPS13B, ZBTB7A, CDK5RAP2, STAT1, TRMT112, ILF3, PPP1R12A, PTBP3, RPL6, TC2N, NIN, UTY, RPL23, GLUL, CDKN1B, ANKRD44, AAK1, NKG7, LBH, TMBIM4, PNRC1, ZNF217, PDCD5, SFPQ, PPP4R3A, THOC7, SPCS3, CCNL2, UQCRFS1, MCL1, ARHGAP25, SAFB2, MX2, RPS16, FOXN3, HPS3, SAMD9, BRD8, DYNLT1, FKBP11, PTPMT1, CLEC2D, UQCC2, HIGD2A, GBP5, MRPL20, ZBP1, NUCLEOLIN, PGGHG, WSB1, SNRPN, RNH1, UQCR10, RELCH, SMG1, MAP3K8, EIF2AK2, CCNL1, TAOK1, TYMP, EIF4A2, EIF4A1, PPP4C, RHOG, THRA, RASGRP1, PSMA6, HSH2D, ARL2, CRYBG1, NDUFB7, ATP5PD, PSMD8, IFIT1, IFIT3, ARID1A, TUT4, CDC42SE2, SMARCC1, ZEB2, JUN, ICAM2, COX7A2, ITGB2, ARL6IP5, CELF2, ID2, PIK3IP1, KGD4, MAP4K4, SBNO1, EIF4G2, CYTH1, BRD2, IFNGR1, DPH3, SPON2, HERPUD1, SOD1, ATP6V1F, CMPK2, SMARCA2, SRSF2, CSNK2B, TRAPPC1, UPF2, MYO9B, SNRPG, HADHA, KMT2C, SRSF4, NOP56, MT1E, RPL36AL, SF3B6, PLAC8, ZZEF1, RPL3, TSPYL2, CD53, RPL35, NPEPPS, KAT7, HECTD1, ZNF276, SYNE2, GLRX, TXNIP, EZH1, DUSP2, UBE3A, SSU72, CUL4A, PLSCR1, IFI6, COX5A, CAPZA1, ANKRD49, GNLY, TRIM22, MT-ATP6, UQCRQ, DDT, TSPO, PDIA6, NDUFA3, FKBP5, MRPS21, MYL6, RAN, CLIC1, CEBPB, MRPS18C, CREBBP, RPL12, METRNL, ZMYND8, ATP5ME, RPS6KA3, ITGB1, IFI44, HSPA8, DDX46, IFNG, USP48, SP100, DGKZ, H1-3, PSMB3, YBX1, MBNL1, POLR2A, CAB39, MACF1, CSNK1G2, FOSB, CMC1, PARG, CACYBP, RPL28, H2AX, DDIT4, RABGAP1L, PGLS, NOP10, PPIB, BOLA3, TIMP1, IL2RG, DERL2, SEC61G, TPT1, IFI35, SUMO3, BCL9L, RPS25, PSMA2, RAB37, HSPA5, N4BP1, IFI16, H3-3A, SPTBN1, PRPF38B, FKBP2, PLEKHA1, PRDX5, STX16, NDUFC2, TMEM50A, ARHGAP30, NAA10, MT2A, AKAP9, ARIH1, NOP53, SRGN, BRD10, AURKAIP1, RWDD1, ORMDL3, ATP5MC1, SAP18, DBI, CCL3, SPTAN1, MT-ND6, H1-2, STK17A, TUBB4B, LAP3, OAS1, PEX39, EPB41, RPS4Y1, CDK2AP2, BLTP1, ANKRD36C, MX1, UQCR11, FUS, B4GALT1, NDUFA1, NFE2L2, UBTF, DNAJA1, PTPN4, YIF1A, MIF, UBR2, ESYT2, CDC42, SELENOM, MYL12B, VASP, DDX6, PRKCB, YJU2B, TRIM33, PPP1CB, PACS1, SH3BGRL3, REEP5, TYROBP, MT-CYB, COXFA4, IRF9, ANXA1, CDK12, SORL1, NEDD8, CHCHD10, C22orf39, TMC8, DDX60, IFI44L, ATP6V0E1, LY6E, NMI, DYRK2, TBX21, IRF7, SLC38A2, ZNF91, OGT, CCDC88C, YPEL3, TMEM219, RAD21, RBM6, TLE4, BIN2, MBP, S100A6, PARP15, CERK, UBC, FMNL1, NDUFAF3, TSTD1, TGOLN2, TRAF5, MAGOH, CDC50A, DUT, PCMTD1, MIDN, ACTR2, MCTP2, PHF11, RNASET2, DAZAP2, C1orf21, RIOK3, IL10RA, SACM1L, SMIM26, GYPC, KDM5A, PCIF1, SHISA5, HNRNPU, FYB1, AGTPBP1, RPS27A, TRIM44, SCAF4, MTPN, RABAC1, NBR1, DSTN, CARD16, PRDM1, PGAM1, USP34, TBC1D22A, MBTPS1, KMT5B, DOCK11, HIPK3, PRKDC, ASH1L, ALDOA, PSMB8, GCHFR, MAP7D1, ATXN2, BZW1, IQGAP1, OCIAD2, DTX3L, FAM120A, H4C3, DRAP1, DIP2A, LRBA, CEP78, CCDC59, GTF2A2, IFRD1, ANXA2R, ZFC3H1, DDX17, GIMAP7, NUDT1, MT-CO2, POLR2K, GSK3B, ZNRD2, RPS2, CALR, SIRAL2, RBM33, C1orf162, KRTCAP2, CD55, TUBA1A, CD8B, GLG1, GADD45B, TRIP12, ATP5MC2, GSTP1, SEMA4D, CWC15, GATAD2B, EIF2AK1, DOCK10, RER1, BCL11B, PAIP2, ROCK1, TRAF3IP3, HMGN1, HLA-DPB1, HUWE1, PLP2, DCAF5, GOLGA8B, LSP1, ATP5F1D, OGA, MPHOSPH9, LRRC75A, BST2, EIF4B, ITM2A, SSR4, CHD3, TTC38, RASAL3, NASP, WDR83OS, PRDM2, CDK13, EEF1B2, ACTB, COX5B, RASSF5, MAML2, KLF3, FTH1, PSMB9, RIPOR2, SAFB, COX7B, ATRAID, GTF2I, MYL12A, ARAP2, VPS28, DHRS7, CDC42EP3, COX8A, LCP2, JOSD2, NDUFB4, BTG2, PTGER2, WAPL, RPS27L, MAF

Column: mmc6.xlsx-Table_5_3_CD8_module_genes-Table_5_3_Genes_used_for_module_scores
Genes (31): IFIT1, OAS2, ADAR, STAT1, SHFL, MX1, OAS1, IFNAR1, IFITM1, ISG15, STAT2, EIF2AK2, PSMB8, IRF7, IFI6, SAMHD1, IRF9, OASL, ISG20, SP100, PLSCR1, IFIT3, NDUFA13, XAF1, IFITM2, MX2, BST2, HSP90AB1, PTPN11, IFI35, SETD2

Column: mmc6.xlsx-Table_5_3_CD8_module_genes-Unnamed_2
Genes (37): NMI, VIM, HLA-DPB1, HSP90AB1, IRF7, TRIM22, SHFL, GBP5, BST2, IFITM2, STAT1, IRF1, GBP1, PARP9, SP100, OAS2, HLA-DPA1, PARP14, NUB1, ACTG1, IFITM1, MT2A, IRF9, HLA-DRB5, CASP1, GBP4, OASL, B2M, SUMO1, STXBP3, CALCOCO2, HLA-DQA1, NR1H2, GAPDH, CCL3, IFNGR1, OAS1

Column: mmc6.xlsx-Table_5_3_CD8_module_genes-Unnamed_3
Genes (17): CTSC, PTPN6, RPL30, GNLY, SERPINB9, IFNG, GZMB, RPS19, PRF1, B2M, GAPDH, CORO1A, VAMP2, LAMP1, TUBB, HLA-E, LAG3

Column: mmc6.xlsx-Table_5_3_CD8_module_genes-Unnamed_4
Genes (61): DDIT3, XBP1, HERPUD1, NFE2L2, PPP1R15A, MCL1, BCL2, SOD1, ARL6IP5, CUL1, DDIT4, USP28, TAF9, PLEKHF1, DDX5, PMAIP1, CD44, SELENOK, ATM, FBXW7, ERO1A, SFPQ, ERN1, UBQLN1, USP47, NCK2, HINT1, TP53BP2, IFI6, PIK3R1, CUL3, HIF1A, PRKDC, SELENOS, IVNS1ABP, CYCS, CUL2, DNAJA1, BAX, DYRK2, CD74, PYCARD, DDX3X, EP300, IFI16, CEBPB, MIF, BCAP31, SERINC3, KDM1A, PTPN1, BCLAF1, TMBIM6, MDM2, SHISA5, CRIP1, RPL26, DNAJC10, NDUFA13, CYLD, PTPMT1

Column: mmc7.xlsx-Table_6_1_Total_CD4_T_cells_DEG-Table_6_1_Differentially_expressed_genes_in_total_CD4_T_cells_between_patient_groups
Caption: versus severe and severe versus recovering groups (Figure 4 ; Figures S3H and S3I; **Table S6**)  Table S6. Differential Expression Gene List and Gene Ontology List Comparing Severe and Moderate and Severe and Recovering for CD4 T Cells, Related to Figure 4
Genes (814): CTSB, OSER1, VPS13C, PPP4R3B, ITGA4, RNF213, PTGER2, ALOX5AP, PSMA5, BCL7B, TPT1, PLAAT4, NAA38, EIF1, RPL9, ARHGAP15, ATP5MK, CTSW, NDUFS5, JUND, AMD1, H1-4, TMEM59, C22orf39, NRDC, SP100, PARK7, SEL1L, GADD45B, ZFP36L2, RNASEH2C, CTBP1, USP15, PRDX5, CANX, NDFIP1, ANP32E, ATP5IF1, ATP11B, METTL5, UBE2L6, HP1BP3, DIAPH1, OXNAD1, SMAP2, EEF1B2, OSBPL10, DBI, SERPINB1, HSPA8, DUSP2, UQCRQ, PRELID1, CARD16, KRTCAP2, NAA10, PARP8, PIM2, NCOA3, GBP1, CD74, JPT1, TLN1, AP1S2, IRF7, NDUFA11, IRF2BP2, ZNF770, SHISA5, SON, TRA2B, POLR2F, RPS28, ELK4, HERPUD1, MACF1, STK38, USP33, POLR2L, PEBP1, ASXL1, RPL18A, STK24, PDIA6, IL10RA, GSTP1, DTX3L, LNPEP, PRDX4, DDIT4, TMEM160, UQCR10, HCST, PPIG, AHNAK, LONP2, TTC39C, SLF2, VAPA, TMSB10, MT-ND5, TENT5C, RNF19A, MOB1A, CISD3, RPLP1, HLA-B, EEF1A1, ARHGEF6, NIN, YWHAB, ARCN1, NDUFB6, RPL10, IFI16, SMDT1, UCP2, STIP1, BEX4, CNST, RBCK1, VPS29, CD84, SAMD9, DMAC1, ISG15, PDIA3, COMMD10, COX5B, RPS23, FOSB, CMPK2, TKT, COX7A2, SLFN12L, RBIS, HERC5, TMEM50A, TAF11, LGALS8, ARID2, VSIR, MT-CO2, SF3B1, ARID5B, SRA1, PMAIP1, TAP1, NMI, RNMT, CASP1, SF1, CASP4, AFF1, HACD4, COX6C, RNF181, KIF20B, EIF2S3, MYL12B, SAMD9L, TSPYL1, SPCS3, PPP1CA, HNRNPA0, EIF3F, USP48, MRPS18C, DYNLL1, RPS14, NDUFAB1, ADI1, STAT2, ARPC3, FOXP1, POMP, TSTD1, POLR1F, FAAP20, ADD3, ARL6IP5, RPS12, PPP6R3, ACADVL, STMN1, PNPT1, LRRC75A, MRPS6, LPAR2, NDUFB1, GNB2, PDS5A, UBL5, BIRC6, RHOA, PSME2, PIM3, SERF2, DDX17, KLRB1, ATP5PF, ZCCHC2, TYMP, POLE4, RPL41, TUBA1A, FBXL5, SYF2, CAB39, ARF1, MRPL41, HLA-DPA1, RELB, CSNK2B, XRN2, MAPK1, ACTR3, MAPKAP1, NDUFA13, CRYBG1, ISCA1, DDX24, RPS10, PIBF1, TMEM123, PLAC8, CCT5, RNF145, MEA1, ZNF639, GSTK1, RPL23A, HMGN2, CACYBP, LRPAP1, EIF5, RPL6, SLC25A6, SOCS2, QKI, ATP5MJ, RPL26, CHMP5, IFI44, PSMB2, RIPOR2, EPSTI1, LPAR6, CFL1, YWHAZ, RSRC2, KLF6, HLA-C, COX8A, BCAP31, WHAMM, PGAM1, PTBP3, CDC37, ZNF331, PSME1, C6orf62, GSPT1, RPL39, RBM3, DBF4, TMBIM6, SHFL, RPL34, SKIC3, RPS3A, SETD2, EIF6, DDX60, DDX21, ELOB, OSTC, RPS27L, NOP10, CNPY3, COX7B, ANXA5, ATP5F1E, DUT, ASAH1, IFI27L2, ESF1, CALR, TMSB4X, CMTM7, IFI44L, C12orf57, CALM1, PARP11, RPL27A, SCAND1, COX6A1, FTH1, PSMB9, SELENOK, MX2, MBNL1, NPAT, EIF5B, UQCC2, PITHD1, ATP5MC1, CEP350, TPI1, NUFIP2, RPA3, HSPD1, NDUFA1, B2M, ACAP2, NDUFA2, GBP5, UQCR11, RPL36A, RAP1GDS1, TRAT1, ZFP36L1, SDF2L1, LSM2, TRIP12, CTSC, LSM3, PRKX, SLC25A24, SSR3, YME1L1, BCL2, ISG20, SMG1, SNRPD2, LMAN2, DDT, OGT, RPL36AL, GMFG, TRAPPC2L, DCXR, XRN1, FAM13A, CD69, HNRNPL, COPS9, NUB1, RECQL, MAF, ECH1, ZC3HAV1, DDX39B, SRSF7, XPO1, NDUFB8, CEMIP2, MYL6, NUCLEOLIN, ARL4A, PLSCR1, ROMO1, ATP6V0E1, RPLP2, PTPN11, ITK, ENO1, PJA2, RPS26, UBE2S, IFIT1, FOS, RPL37A, RPS3, STAT4, PIK3IP1, EIF2AK2, SPART, RPS18, SEC62, DPY30, MIA3, TTC17, PSMA7, ERBIN, MSN, C1orf162, RPL10A, CHCHD5, UBE2B, HNRNPH1, AP2S1, PAXBP1, IFIT3, CYBA, SH3GLB1, INPP4B, EIF5A, THEMIS, SLC40A1, SP110, TXN, NDUFB3, ETF1, PSAP, NDUFC2, RPL3, YPEL5, SPCS1, FRYL, IL32, AREG, H1-3, PRR13, RPS20, IFNGR2, SEC61G, HIGD2A, PAFAH1B1, TERF2IP, SELL, CD3D, VAMP5, MSL3, CIRBP, GZMM, NSF, CD96, XRCC5, AQP3, TUBGCP2, SQSTM1, UQCRH, NFKBIA, TMEM131L, RPS5, IFNAR1, SEC61B, DPP4, TMPO, TRAF3IP3, SH3BGRL, SLC38A1, DUSP5, TMOD3, TPM3, BTG2, SSR4, GSDMD, UTY, GPSM3, FKBP2, S100A10, SEM1, SGK1, PCGF5, RPSA, PRDX1, IL6ST, RANBP2, GNG5, DDIT3, PSMB10, TLE5, BHLHE40, DDX3Y, LBR, TXNL4A, SF3B5, TIMP1, ABCF1, ANKLE2, CDC50A, ITGB2, THOC7, ARL2BP, TNFSF10, DGKA, CIRSR, ATP5ME, BRI3, ARAP2, RPL22, GTF2B, PLCG2, ERC1, TRIM22, PELI1, NUCKS1, HNRNPA2B1, IRF1, BLOC1S1, CCDC92, DDX6, PSMD8, GAPDH, NDUFB2, LIMD2, SMC1A, UTRN, GLIPR2, PGLS, TSC22D3, SAMHD1, RPL21, ACAA2, RESF1, RPL13, LAMTOR4, GLRX, RPN1, CYTH1, ATP5F1C, HSPH1, HSP90B1, CD44, GBP4, CISH, RGCC, KLF9, SYNE2, SMCHD1, CAPZA1, RPS21, LAP3, SAR1A, RPL35A, HIPK3, CD164, CORO1B, RPS2, TMX1, ARID5A, LSM10, RBM38, TAPBP, MIF, XAF1, GDI2, LRRFIP1, MGST3, NDUFA3, MT-ND4L, GLIPR1, ATP6V1F, IQGAP1, EIF4G2, MAPK1IP1L, PIK3R1, PDCD10, JUNB, PSMB1, DNAJC15, IMMT, TMEM179B, SUGT1, HNRNPA1, RPS25, NICOL1, TMEM258, RASA2, TM9SF2, IFITM2, ATP5PD, ATP5F1D, EMB, C16orf54, EAPP, MDFIC, CAND1, ETNK1, RPL37, MT2A, ATM, NCOA1, PRDM1, SNX9, PHF11, CTSS, YPEL3, RPRD2, ADAR, FAM133B, RPS4Y1, VAMP2, PARP9, BTG1, RPL38, RPS15A, SH3BGRL3, PPIB, MRPL52, CDC42SE2, CD46, MICOS13, ATF7IP, RPS16, H1-10, H4C3, MT-CO1, MT-ND4, NXT1, CKLF, NDUFA6, MT-ND3, USP25, ATRX, ARHGAP5, CDC26, NHP2, NDUFA12, M6PR, GSTO1, COPE, FGFR1OP2, FYTTD1, MRPL34, EPB41, PARP14, NDUFB7, AKT3, PSMB3, PTPRC, NCOR2, VAMP8, COX5A, RPS29, RABAC1, DHRS7, DDX60L, DAD1, DOCK8, HECA, NSA2, APOL6, TM9SF3, ITM2A, RNF149, RPS19, RPL23, DRAP1, IFITM1, ATP6V0B, SLC25A36, AAK1, GPR183, WDR83OS, SEC11A, PPIA, SSR1, ELMO1, MLLT3, HNRNPU, ATOX1, RBM39, OAZ1, FTL, KMT2C, PDCD6IP, CD55, RPS27A, SRI, ZNHIT1, C9orf78, HLA-A, GTF2I, OAS2, LCP1, RPS27, SAMD3, CLIC1, CD63, NEDD8, PYCARD, ANXA1, ACIN1, SRRM1, SPTAN1, NDUFS8, ATG3, RPL5, TRAPPC1, REL, MRPS34, EPS15, DUSP1, STIM2, SMARCC2, TNFAIP8, STT3B, FLNA, STK17B, MAP4, TNFAIP3, KLF2, MX1, TUBA1B, C12orf75, TMED10, RBL2, LY6E, NINJ1, NDUFB11, CNOT1, IFI6, TAF1D, PSMA4, NDUFB10, BTG3, NACA, ICAM2, H2AZ1, RAC2, CHCHD10, GTF3A, AURKAIP1, DOCK2, TXNIP, HMOX2, ALG13, RAB3GAP1, NPC2, BANF1, PRKACB, HLA-DPB1, COX6B1, NCK2, SIAH2, KIF2A, EIF1B, EEF2, PPP1R15A, REEP5, ATP5MC2, S100A6, PSMB6, N4BP1, SVIP, TCF25, ARLN, S100A4, ANXA6, MT-ND1, ANAPC11, SYNGR2, FKBP5, BEX2, OASL, CCNI, CYLD, TIMM17B, TRMT112, ARPC5, OAS1, MT-CYB, CD53, PHF3, DDX3X, COXFA4, ATP5MG, RPL30, SETX, CHMP2A, RPLP0, STAT1, UBE2D3, RIGI, MRFAP1, CALCOCO2, H3-3B, TSPO, LARS1, CCSER2, ZFP36, SYNE1, POP5, ADTRP, AGTRAP, TMEM167A, MYL12A, LAMTOR2, SEC11C, GNAS, PSMB8, NUDT1, DOCK10, TBCA, NSMCE3, GPRIN3, PNRC1, CFDP1, PHPT1, FUS, CIAO2B, EIF1AY, NDUFB9, SBDS, WIPF1, NDUFB5, PSENEN, BST2, SPCS2, STK17A, ETS1, MCUB, PTPN7, CEBPZ, TALDO1, MIDEAS, JUN, EPC1, RUNX3, ATP5MF, S100A11
